Source: Rummagene, which extracts columns of genes from supplementary tables. Genes are given as human symbols even where the study used another organism, and not in the table's order.

Genes (52): ACLY, BRD4, CKAP5, COL6A5, CPSF2, DCAF13, DDX21, DKC1, DLGAP4, DST, FEN1, FSAF1, H1-0, H1-10, H2BC12, H2BC18, H2BC5, HDGF, HMGA1, HMGA2, HMGB1, HMGN1, HMGN2, HMGN3, INAFM2, KPNA2, LYAR, MYH9, NFYA, NONO, NPM1, NUCLEOLIN, PACRG, PAK1IP1, PAPOLB, PES1, PHACTR3, PHC1, PIN4, POLR1F, RAB34, RBM39, RBM5, RPL5, RRBP1, RRP15, RSL1D1, SNRPB2, SRSF11, THRAP3, TOP2A, UPF3B
Column: SC-015-D4SC05397D-s006.xlsx-Table_S5-Gene_Name

Paper: PMC11474802
